Gene lists read by software from the paper's tables and supplementary files (Rummagene). Names were converted to human gene symbols, whatever the organism studied; row order is not kept.

Genes (5): HPRT1 MUC16 MUC1 EPCAM WFDC2
Column: 41598_2021_Article_88780.nxml--Gene
Caption: for all the five markers before and after adjuvant chemotherapy. As shown in Table **4**  The Spearman rank correlations between mRNA expressions of EPCAM, MUC1, CEA, HE4 and CA125 markers in EOC patients before and after adjuvant chemotherapymRNA markerEPCAMMUC1CEAHE4CA125

Paper: PMC8131620
